Gene lists read by software from the paper's tables and supplementary files (Rummagene). Names were converted to human gene symbols, whatever the organism studied; row order is not kept.

Genes (13): NOTCH3, PECAM1, VCAM1, TAGLN, SNAI2, ICAM1, FN1, CD44, ID1, NRARP, VIM, CDH5, ZEB2
Column: elife-62678-fig5-data1.xlsx-Figure_5C-QPCR_analysis_of_EndMT_genes_normalised_to_HPRT1_in_LV-CTRL_and_LV-SERPINH1-Myc_transfected_HCAECs_and_the_data_presented_as_Fold_Change_CTRL_1
Caption: Source data for Figure 5A, C, D, F, G and H

Genes (9): VCAM1, ICAM1, PECAM1, TAGLN, TIE1, SNAI2, CDH5, CD44, SERPINH1
Column: elife-62678-fig5-data1.xlsx-Figure_5F-QPCR_analysis_of_EndMT_gene_in_HCAECs_treated_with_PBS_or_hTGFB1_or_H2O2_and_the_data_presented_as_Fold_Change_CTRL_1
Caption: Source data for Figure 5A, C, D, F, G and H

Genes (7): ANKRD1, MMP10, SERPINE1, CXCL5, PLAT, IL6, IL7
Column: elife-62678-fig5-data1.xlsx-Figure_5H-QPCR_analysis_of_SASP_gene_in_LV-CTRL_and_LV-SERPINH1-Myc_transfected_HCAECs_and_the_data_presented_as_Fold_Change_CTRL_1
Caption: Source data for Figure 5A, C, D, F, G and H

Paper: PMC8043751
